Paper: PMC11203551
Source: Rummagene, which extracts columns of genes from supplementary tables. Genes are given as human symbols even where the study used another organism, and not in the table's order.

Column: ijms-25-06792.nxml-Table_2-Gene
Genes (5): SLC6A19 GAPDH MYH14 AJAP1 HOXB9
